Source: Rummagene, which extracts columns of genes from supplementary tables. Genes are given as human symbols even where the study used another organism, and not in the table's order.

Genes (5): GFAP, RPL30, PPIB, UBC, POLR2A
Column: Data_Sheet_1.xlsx-Table_2_-_Primer_details-Unnamed_1
Caption: Details of diagnosis, age, sex, cause of death, and post-mortem delay are available in **Supplementary Table 1**  Click here for additional data file

Paper: PMC8724529
